Paper: PMC8794120
Source: Rummagene, which extracts columns of genes from supplementary tables. Genes are given as human symbols even where the study used another organism, and not in the table's order.

Column: pone.0262570.s001.docx-0-Classes
Caption: (DOCX)  Click here for additional data file
Genes (5): KRT1, KRT3, KRT4, KRT5, KRT7
